Gene lists read by software from the paper's tables and supplementary files (Rummagene). Names were converted to human gene symbols, whatever the organism studied; row order is not kept.

Genes (25): ADA ARPC1B BTK CARD11 CARD14 CARMIL2 CREBBP CTLA4 DOCK8 EDA FOXP3 GATA2 JAK1 MALT1 PEPD PIK3CD PLCG2 SPINK5 STAT3 STAT5B STAT6 STK4 TGFBR2 WAS ZNF341
Column: Table1.docx-1-Gene

Paper: PMC13683126
